Gene lists read by software from the paper's tables and supplementary files (Rummagene). Names were converted to human gene symbols, whatever the organism studied; row order is not kept.

Genes (10): ATG3, SMC3, BAX, BCL2, CKAP5, ATG5, MAP1LC3A, ATG7, SMC1A, ATM
Column: mmc1.pdf-8-Protein_name

Genes (11): ATG7, SMC1A, BAX, MAP1LC3A, SMC3, ATG5, ATM, CKAP5, TP53, ATG3, BCL2
Column: mmc2.pdf-0-Protein_name

Paper: PMC12032925
